Paper: PMC10096246
Gene lists read by software from the paper's tables and supplementary files (Rummagene). Names were converted to human gene symbols, whatever the organism studied; row order is not kept.

Column: molecules-28-03109.nxml--Unnamed_2
Caption: 1-C, 4′-O, 4′C = 102° and Ψ (1-C, 4′O, 4′-C, 5′-C) = –120° [23] (**Table 6**)  Comparison of the torsion angles of G3 bound to BspAG13_31A variants with other GH13 enzymesLigandG3G5G6G4G7
Genes (5): BAG6, C6orf47, CLIC1, GPANK1, MSH5
